Paper: PMC13632142 (part 4 of 7)
Source: Rummagene, which extracts columns of genes from supplementary tables. Genes are given as human symbols even where the study used another organism, and not in the table's order.

Column: 13073_2026_1711_MOESM2_ESM.xlsx-celltype_markers-Pericyte
Genes (907): PJA2 MAP4K4 STX12 FBXO32 HNRNPU RAB31 NR4A1 SORBS3 POR JUNB SPARCL1 LDLR PDGFRB TAGLN RAB5A DYNC1H1 SHC1 ALG13 TUBB2A ZBTB20 AMD1 C12orf75 SLCO3A1 OAT FARP1 CAP1 HEYL RASL12 MYCBP2 MCRIP1 ZFP36L1 ITGA1 TPM1 MYLIP RHOB CNBP PGF PDE1A SSBP2 EIF1B TSPAN4 THBS1 CDC50A HOPX UTP11 NF1 CFL2 EIF4G2 CCNL2 ECE1 KDM6B MAP1LC3A PDLIM1 NID1 TACC1 TJP1 EGFL6 PLAC9 SLC25A4 HDLBP DCTN2 FGFR1OP2 MT1M PTPRK ARHGAP17 SEC31A PTP4A3 MT1X FBLIM1 GLS HES4 CDH6 EDNRA PLS3 GEM TFPI YBX1 MAPKAPK2 CHD9 RNF11 GTF2F1 SPON2 GJA4 COL18A1 TGFB1I1 GPRC5C HIP1 KLF10 PSMD12 IFITM1 YPEL2 CSRNP1 RSRP1 RBM7 ZNF644 CHCHD10 SOCS3 PTMS DAPK3 IFRD1 MIER1 GYG1 DKK3 CAV1 GPX3 LRP1 LGMN ID1 FOXO3 BMP1 ZBTB38 TOB2 APEX1 PRKAR1A GNL1 SPARC TCEAL9 UBE2E1 TNFRSF12A NOP56 MT2A UBA2 SPRY1 CNOT2 PPIC RPL21 RNF152 DDR2 SEC24D ANKRD12 POSTN AKAP13 RPL14 RRAS PDE5A CPE RRAD BTBD7 PPP1R15B ATL3 EIF4A3 MAP3K7CL YPEL5 CTDSP2 RND3 RNF10 TIMP1 BCL7B HNRNPDL ISG15 CCL2 SYNE2 ESAM PLPP3 BNIP3L FAM107B FSTL1 DDX3X EVA1B TOR1AIP1 COQ10B CDC42EP1 SAFB KLF6 LRRC59 EIF4H MAP3K8 TLN1 ANKRD10 ADAMTS1 NES ZMIZ1 PAM SELENOM CLDND1 CAV2 GLIS2 GNL3 TSC22D1 SPHK1 RGS16 LHFPL6 IRAG1 OPTN STARD7 MYC ABI2 PHLDB2 LAMB2 LGALS3BP ADAMTS4 NUCLEOLIN JMJD1C CKB GNG11 ARPC5 NTRK2 CRK ADGRF5 SPTBN1 MAF COL5A2 PHLDB1 TSPAN3 FABP4 PDK4 CDKN1A STK17A MTHFD2 RBMS1 SORBS2 ACTR1A TIMP2 CREB3L2 PRKG1 CREM FRMD4A VAMP2 COL4A2 GABARAPL1 MICAL2 SELENOK GBP1 LPP THAP2 MYO1B NUDT4 ARHGEF17 SP100 HTRA1 SLC25A3 SGCE DEGS1 PTK2 PELO ENPEP AEBP1 GNG12 SNCG RCAN2 CAPZA2 PPP1R14A PDLIM5 HNRNPA1 HLA-A MACF1 MMP14 LDHB GNB4 STK38L NUCB1 PMEPA1 FBXL3 SGCB SMC5 ATF3 LRRFIP1 SFPQ PCGF5 TUBB4B CFAP36 PTMA RBM3 USP15 RBMS3 NREP SRSF1 INHBA ARIH1 GINM1 SPAG9 TGFB1 ADCY3 DSTN TIPARP CD276 NAMPT GSN GADD45A B2M AFF4 NEURL1B CREBBP ASXL1 RARRES2 GADD45G ACADVL SAFB2 CAMK2N1 CTSK NCKAP1 VASP SZRD1 TRIP10 EIF3I IGFBP4 TBX2 MPRIP CLMN CBX6 TPT1 CCDC107 GOLIM4 CDC27 ROCK1 SOD3 SENP6 C5orf24 ADISSP DEPP1 RSU1 IFNGR1 MRFAP1 PRNP SSPN MID1IP1 SLC7A2 RAB34 NOTCH3 MAP4 EPAS1 MBNL1 PTEN MOB2 ACTB MT1E NME2 NAP1L1 SSTR2 PEA15 TSC22D2 LMNA RHOQ ESD TPM4 SLMAP TPM2 CHD1 RB1CC1 ARHGEF12 PCOLCE PPFIBP1 MYL6 PSMC3 TINAGL1 FOXN3 COX7A1 MVP LOXL2 CREBRF FAM241A FOSL2 ATP2B4 IGFBP7 RASAL2 PLEKHO1 S1PR3 HEY2 SH3PXD2A CALU MAT2A SELENOW MT1A CEBPZ MYL9 LGI4 HIGD1B SLC25A6 NRBP1 MAP1A LZTS1 ADD1 CNOT12 FXYD1 IL6 HSPA1A VCL MAP1LC3B SH3GLB1 ZNF703 MAP1B FILIP1L C1S ELL2 ZFHX3 NET1 COXFA4L2 FKBP10 PLN RAP1B PPP1R12A FAT1 TUBA1B MAFF SULF1 COX4I2 CRISPLD2 UBXN1 ZNF331 PTPRG PNRC1 INPP4B HBP1 LMCD1 CSPG4 RBPMS SEPTIN7 POLR1F CHN1 TUBA1A CRIP2 SORT1 CRIM1 COL1A1 HSPA5 HNRNPA2B1 WDR13 DLC1 HAPLN3 IFI16 AHNAK PICALM ANGPT2 GBP2 CHURC1 SDF4 TNS3 IFI27L2 ITGA7 RAN LAMC1 ILK PPP2CA NPM1 YAP1 ACTN4 MEIS2 LIMS1 CDC37 ADGRA2 EIF5 ABCC9 CNN1 ZNFX1 MFGE8 FLNA OLFML2B CCDC50 AXL SH3BGRL NOP53 NXF1 PHF1 MSRB3 HNRNPAB C1R WDR74 TSC22D3 COL14A1 MGST3 FAU NDRG2 CTNNA1 VAMP5 FXYD6 SPECC1 CALHM2 SERPINF1 CDH11 SMOC2 S100A4 ASAP1 CD151 DDX5 PALLD CCDC80 NRP1 ANXA5 ZEB2 NDUFS2 C11orf96 THY1 SON NEXN MAP7D3 PHLDA1 IFITM2 GADD45B EBF1 LAMA4 COL5A1 FAM114A1 ITGB1 BTG1 MMP11 APOLD1 MAP2K1 BCAR1 COL6A3 VAMP3 CPM C12orf57 RHOA PABPC4 PCDH18 CCDC102B SERTAD1 FNDC3B TBC1D1 NPTN SNAI2 UACA SERPINB6 WFDC1 ID3 CD63 TIMP3 RRBP1 GJC1 SPATS2L CCND2 NFIL3 KANK2 UBE2E2 SAP18 USP47 IPO5 SERPINH1 CD248 ARHGEF7 RTL8C BLOC1S6 TMEM38B ODC1 MGAT1 GUCY1A2 PLXND1 RANBP2 PLSCR1 EHD2 RAB11B ANTXR1 PGAP1 FHL3 CLIC4 SRSF4 ADAMTS9 UQCRB GABARAP ZFP36 ESYT2 SNX9 JMJD6 FILIP1 AVPR1A ADIRF C1orf54 RPL36AL OSBPL9 ROCK2 ID4 RCN1 AOPEP KIAA0040 TMEM204 CYSTM1 CHSY1 CAVIN1 PHACTR2 ARFGAP3 PDE3A OLFML2A HEXIM1 CYTH3 RNASEH2C ATP5F1B PPP1R12B SEPTIN4 HSPA2 CCNH EPB41L2 SDC2 JAG1 MORF4L1 QKI COL12A1 CALD1 RBFOX2 BGN LBH TAF7 PHC2 NR4A3 SLC2A3 ITM2C EEA1 PMP22 VCAN COL6A1 CDC42BPA SMIM3 EFEMP2 FN1 LDHA TWSG1 GLA GGT5 CYB5R3 CLEC11A EPC1 SYNE1 IKBIP SRSF5 OAZ2 SPART ARHGDIA TMEM43 MYO1C MYADM PXDN KMT2E CRTC3 MYLK CALCOCO2 LURAP1L CALM1 MAP2K3 LMOD1 CORO1C IPO7 DAAM2 CRYAB IRF1 NOP16 RARA EIF1 CD99 RAP1A PPP1R18 ATP1B3 MCAM DNAJA1 RSL24D1 C1orf198 SLIT3 ZNF503 HNRNPA0 FRZB HIPK2 TPPP3 COL4A1 KCTD20 TCF4 ERRFI1 EIF4A1 MEF2D PURA ZFAND5 TNS1 ISCA1 PCSK7 GUCY1A1 BMPR2 ANO6 WDR45 CAMLG KLF9 CRIP1 SMIM12 MAPRE1 GAS6 IER3 CSNK1E KCNJ8 NR2F2 A2M SMTN CNN3 LIMA1 ERF NR3C1 FAM3C CEBPB SQSTM1 ALDOA ANXA6 KIF5B FOXS1 EPS8 CPQ SPEN PRSS23 ALKBH5 PNP RELA HLA-F HOOK3 TGFBI ATF4 COL5A3 EEF2 CAMTA1 MAPRE2 PPP1R15A LASP1 RASD1 UBE2D3 HADHA IMPDH2 EMILIN1 ANO1 PEAK1 HNRNPH3 CMSS1 FUNDC2 HSPA1B BCAS2 DNAJB4 RGS5 PDGFA WDR1 WBP11 VPS51 PTGIR EMD PCNP ARID5B NDN CDC42EP4 TMED5 FADS3 TENT5A GPM6B ARHGAP10 ARHGAP1 ARHGAP29 SLC38A2 AKAP12 SRSF7 INAFM1 CCDC3 COL6A2 FGFR1 STAT3 PDLIM2 ETS2 SEMA5A COL1A2 PTP4A1 ECM1 GLG1 UTRN RASL11A MAP7D1 TUBB6 ZEB1 DNTTIP2 VIM KCNE4 TAF1D YBX3 MYH9 ISYNA1 ETS1 GTF2B DLGAP4 EGFLAM CAVIN3 SERPING1 SYNPO2 GUCY1B1 WSB1 ATP2A2 CCDC85B HCFC1R1 RSRC2 PELI1 CNN2 ANXA11 MYH11 NNMT PARVA PDLIM7 MEF2C IFITM3 SYTL2 TNC LAMB1 CAPN2 PLEC HLA-E HSPG2 DPYSL2 SYF2 CTSL DST NT5DC2 CYCS CRTAP BCAM TSPYL2 JAK1 CSRP1 CTDSP1 ITGAV MGLL DDX24 NBEAL1 SKI PLXDC1 RASSF1 LTBP1 SVIL UBB ITGB1BP1 TERF2IP VASN HLA-B RABGAP1 KLF4 PHLDA2 MRPL32 PAFAH1B1 MXRA8 EID1 CYBRD1 MAX PCBP2 LUZP1 MSN TNS2 H3-3B DDX21 PKIG SMAD5 NTMT1 DNAJB9 COBLL1 DYNC1LI2 SHISA5 EIF4A2 SBDS TMEM165 TUBA1C PPP1R10 SEC23A BTG3 CD55 PLPP1 CHMP1B NMD3 NFE2L2 NID2 ITPRIPL2 RCN3 NOLC1 LGALS1 RAB21 STOM GPBP1 CSRP2 PNPLA8 BAG3 SH3KBP1 FERMT2 COL3A1 LAMA5 RPL9 ACTG2 SERINC1 FBN1 GYPC TNFRSF1A ITM2B B3GNT2 PITPNB LRRC32 DENND5A HIF1A CEBPD CD59 TMEM47 ZYX ENG PARM1 PDLIM3 ACTN1 CCN2 CLK1 CNRIP1 FHL1 RBMX LEPROT DYNLT3 PNRC2 ACTR3 MAP3K20 ANGPTL4 ACTA2 SRSF3 ARID5A ATP2B1 PRRX1 EMP3 C1QTNF1 LENG8 MCL1

Column: 13073_2026_1711_MOESM2_ESM.xlsx-celltype_markers-Macrophage
Genes (868): RAP1A CYCS LAP3 SPP1 LCP1 DDX24 C6orf62 PNRC1 CREB5 PNP SAMSN1 TACC1 TNIP1 FTH1 PSMA7 ISG15 CSTB PEA15 USP15 TUBA1B RAB10 ATP1B3 ARPC2 SZRD1 XAF1 GNG5 OGFR IER3 CHD1 ACTB C3AR1 PSMC1 ABCA1 FCGRT TUBB6 SNX2 TAF9 MVP FOSL2 CDC42 SH3GLB1 TMSB4X DAB2 ARRDC3 HAVCR2 SLC25A19 CD37 LY96 BTG1 SPPL2A ATP6V1B2 MGAT1 NRP1 CARD16 NUPR1 PLEKHB2 APLP2 LYZ ARPC4 LHFPL2 PSMD11 SMCO4 SLC3A2 SYNCRIP FLNA RPF2 ACTR3 UBE2F PSMA1 VAMP3 MAP4K4 PLEKHO1 GCHFR GPATCH4 BAZ1A MTPN TNFAIP8 ITPRIPL2 CD59 HCST GBP1 HLA-DPB1 IER5 TYROBP BCAT1 CCR1 CYTH1 COTL1 HLA-DMB IRF7 SNX6 VCAN EFHD2 TANK SERINC1 APOC1 CD84 IRAK1 APOE CLEC2B BZW1 DEGS1 SLC16A3 CXCL8 EPAS1 HLA-E MPP1 EIF2AK2 CD52 SCAMP2 AIF1 ZEB2 EIF5A CYLD RDX GNA13 PARP14 SQOR SMIM3 RNASET2 CD44 PLPP3 NFKBIZ HLA-DPA1 SERPINB1 MMP14 CD83 PTPRC SPATS2L FGFR1 CAPZA2 ZNF385A MBNL1 OLR1 NUP62 TPT1 CHCHD10 ELL2 DENND5A MAT2A PARVB CAP1 MAPK6 SCARB2 TCIRG1 TYMP IFI44L AQP9 CD36 IFI27L2 HLA-DRB1 RNASE6 CD81 B2M PFN1 LST1 ETF1 SLC38A2 FYB1 RNF213 STX7 SNX9 ATP6AP2 ACTN1 TMSB10 TSPAN4 KLF4 TGFBI MAP2K3 SSB PLK3 MACROH2A1 HNRNPC CFLAR ENG RNF145 ZFYVE16 RAB8A MAP3K8 TUBGCP2 CD53 NCOA4 EIF4EBP1 IL6 HSPD1 PDLIM4 ADAP2 YBX1 PTP4A1 LGALS1 SPHK1 DDX3X GNL2 PGD EIF4H DMXL2 G3BP1 IRF1 CXCR4 MFSD12 PLIN2 SLC43A3 PDXK C1QA RBMS1 HSPA5 LIPA NCF2 APOL6 FABP5 WAPL LYN HLA-DMA LAPTM5 CCL2 PTPRE ATP6V0E1 ICAM1 CTSD CLDND1 HLA-DRB5 HLA-A EIF4G2 JAK1 KPNA4 RIPK2 TUBB4B PTGS2 EIF5B MAP3K2 C5AR1 CCDC47 IGFBP7 HCLS1 TMEM70 CYRIB ADAM17 TAOK3 ADAM9 RAB7A PNPLA8 VASP TWF2 WDR43 TPP1 RAB31 KDM6B CEBPB GPSM3 SKAP2 EIF2S1 OGFRL1 PDLIM7 JMJD1C BMP2K CXCL2 CXCL16 CXCL3 IST1 HMGA1 ATF5 UBE2D3 AKIRIN2 NPL PFDN2 EIF1 ARRB2 HLA-DQA1 CD276 ARPC1B CMTM6 PPIF ADA2 GEM SPCS3 LYAR ANXA2 TNFAIP3 NRIP1 CLTC ANKRD11 ETS2 IL1RN GLS SERPINE1 AZI2 MX1 CEP170 S100A11 RNF13 ACP2 FRMD4A PTPN1 FCGR2B WSB1 PTPN6 GRINA UAP1 PRKAR1A DNAJC2 CXCL1 ST3GAL1 OSBPL8 LRRFIP1 CCL20 BNIP2 GK RAN GNL3 FYRD1 GNAQ PABPC4 BIRC3 KPNB1 PFKFB3 MFSD1 GLIPR2 TIMP1 ATF4 TREM2 PCBP1 GPR137B GNB4 ACSL1 TXNRD1 RGS10 EIF3A IL4I1 TFRC STOM ITGAX COLGALT1 APBB1IP TMEM176A GM2A RB1 GSTO1 RAB5C GNPTAB SKIL PPP2CB FN1 ADRM1 NOP10 MAFF CKLF CCL3 EPSTI1 ARHGDIB REL GSN ZNF331 TMBIM1 UBALD2 STX12 GTPBP4 GRN LRP1 MS4A6A NCKAP1L KIAA0930 IFNGR1 RGS19 CALM3 DPH3 CCL4 TPM4 RPN1 CANX PLAUR ATP6V0D1 MSN RAP1B BNIP3L PIM3 LPXN RNF149 ANXA1 TRIP12 UGP2 MXD1 HLA-B IFNGR2 PPP1R15A NUCLEOLIN LRPAP1 PKM STX4 SDCBP ACSL4 SOCS3 MAP2K1 LILRB4 SPI1 CST3 INSIG1 ANKRD28 EIF3J TNFSF13B RPL36AL FTL ADGRE5 MS4A7 MRPS18C CASP4 CD82 IVNS1ABP HLA-DQB1 PGK1 ATP6V0B HNRNPDL MAFB EIF4E CD63 ZC3HAV1 PRELID1 OAZ1 TENT5A ATP13A3 CD74 AKR1B1 IFI16 GLUL HIF1A EMP1 TLN1 LRRC59 ITGB2 IQGAP1 CFD GYPC FAM107B FOSL1 SP100 C1QC SOD2 FDX1 PLD3 NAP1L1 LDHA ID2 GAPDH NECAP2 ACP5 YWHAG CDKN1A RASSF4 DDX18 CD48 ZNF207 FPR3 HBEGF IMP4 SAT1 MEF2A TGFB1 ODC1 ERP44 IFI35 YWHAH LGALS9 BAX FCER1G SQSTM1 LGALS3 MAPRE1 ATP1A1 MT1F POMP TNFAIP6 PIAS1 P4HA1 SAMHD1 NIFK TPM3 CALR PSME2 LITAF IFIT3 TKT RILPL2 EMP3 LACTB BRI3 C1QB BTG3 LARP1 CTSB TMEM51 UFM1 NUFIP2 AP1S2 NPC2 WTAP WDR74 SPAG9 GLA TOMM40 ATG3 DRAM1 HLA-DRA VAMP8 NTAN1 RNF130 HNMT PNO1 METAP2 MARCHF1 KCTD12 SERPINB6 ZNFX1 MOB1A CD163 CALM1 RHOA LAIR1 PIK3AP1 CD14 GPR183 TNFRSF1A RAB8B PGAM1 NOP16 VDAC1 IFI30 RHOQ ABL2 PA2G4 MARCO FERMT3 ACADVL ZNF267 GNAI3 ARFGAP3 ERO1A CEBPZ DOCK8 SOAT1 SGK1 NABP1 CHMP1B PFKP M6PR CREM ALDH2 DBNL TAOK1 ARHGAP18 WIPF1 SELENOK TNFRSF12A PLXND1 ITGAM TXN GLRX LTA4H SAMD9L PARP9 HMOX1 SLC39A8 SFPQ PSMD7 MYO9B SLA ARPC5 NAMPT WDR82 ATOX1 HNRNPU UBE2Z HK1 CYBA COQ10B AMD1 NR1H3 CREG1 ADAM8 ARL8B ARHGDIA TGOLN2 TLNRD1 MGAT4A DESI1 CTSC RAP2B TMEM167A GLIPR1 PPT1 PDE4B MARCKS ID3 DUSP3 DUSP6 FKBP1A NOP56 HSP90B1 BASP1 GABARAPL1 BLOC1S6 CELF2 MMP19 DNAJC8 ACTR2 SERBP1 SLC11A1 RCAN1 NR3C1 TMBIM6 HOOK3 SRGN DDX21 GRB2 ZPR1 DSE PPP1R15B CTSH GRPEL1 TCEAL9 STK4 CRTAP MMP9 NINJ1 YWHAE DNTTIP2 PSMB7 ANKRD12 ALOX5AP PHC2 TNS3 YME1L1 DUSP1 TUBA1C RELB PYCARD COPS8 CD86 SH3BP5 GNA15 PLTP ROCK1 PDE4DIP CAPG PSMD1 FCGR3A MT1X LSP1 C1orf162 UNC93B1 ZYX UPP1 FNDC3B TNFAIP2 KLF6 PLEK HEXA TNFRSF1B MCUB PBDC1 GPNMB BCL2A1 HNRNPAB RAB21 EIF1B EVI2B STAT1 ELF1 ADAM10 RALA IPO7 ATP6V1E1 CSF1R ATP6V1F G0S2 CAPZA1 ARID5B HSPA9 EPB41L3 VAMP5 LCP2 SH3KBP1 CMTM3 ATP6V1C1 CYBB MX2 VPS29 GOLT1B RGS2 SRM ST14 SLC7A7 MSR1 HSPH1 S100A9 OAS1 CD55 SLCO2B1 NUP58 SRGAP1 NFE2L2 ARHGEF2 TGIF1 CLIC1 DPYSL2 NAA50 CYFIP1 SLC4A7 CTSZ SNX10 DAZAP2 YBX3 PLSCR1 CD4 ITGAV VMA21 PLAU RBPJ ANPEP LIMS1 PHLDA1 RNASE1 ABI1 NT5C3A ITGA5 EHD4 CTDNEP1 PSMB9 MNDA PAK2 SCAF11 S100A10 NUS1 UQCC5 CSRNP1 PLEKHA2 HEXB ENO1 MBD2 MRTO4 PRDM1 SLC15A3 CYSTM1 IFI6 RGS1 COXFA4L3 EML4 RNH1 ARPC3 SLC2A3 PMP22 CLK1 ZFAND5 S100A4 GLRX3 NFKB1 STXBP2 CD68 DDX39A GNS CTSA PLEC ATP6V1A TNPO1 TIMP2 ANXA5 HSD17B11 FBP1 CNPY3 SNRPB VCP ATP2A2 UBE2E1 CTSL ADPGK UBE2D1 CLEC7A ME2 NR4A2 MT2A SDC2 IL1B AXL MTHFD2 BID PLXDC2 SERPINA1 PSMC4 PSAP TARS1 VEGFA NCF1 CTSS MS4A4A GNB1 PPP1R18 EIF5 BCKDK C1QBP SERPING1 RHOG TMEM176B AKAP13 HM13 RANBP2 AP2S1 FGFR1OP2 SURF4 MCL1 MAP1LC3B EIF4A1 RAC2 NRP2 METRNL TNFRSF14 CNDP2 GMFG CHIC2 STARD3NL FCGR2A GNAI2 SPRED1 SIRPA MAP7D1 CYP1B1 CLEC5A FNDC3A TTYH3 FMNL2 S100A8 SWAP70 PICALM RGCC UBE2N PRNP VIM PTPN12 ARL4C ADM TOP1 QKI IFNAR1 PSMA3 CAPN2 HPCAL1 ANKH ITGB1 RAB32 SH3BGRL3 BLOC1S2 SRSF7 VOPP1 NFKBIA PRR13 S100A6 TMED5 TXNIP CORO1C UBE2J1 IL7R FNIP2 CCDC88A CDV3 ATP2B1 RASGEF1B ASAP1 HK2 FXYD5 AATF LGMN

Column: 13073_2026_1711_MOESM2_ESM.xlsx-celltype_markers-cDC
Genes (1222): EPB41L3 CST3 PDIA3 FCN1 SLC25A3 ARL8B ERP44 CLEC10A ANXA1 UTRN PARVG FCGR3A MFSD1 TNFRSF1A GBP5 RIPK2 JMJD1C UPP1 PSME1 MAP1LC3B MCM5 TNPO1 IFI44 CPPED1 MT-ATP6 RNPEP AP2S1 S100A8 PIP4K2A PARP9 SH3BGRL3 PBRM1 MT-ND4L TMEM176A FAM50A GNA15 GMFG SUZ12 UBALD2 RABGAP1L IDO1 GBP2 NMI ABI1 ARPC3 PHF11 KPNA3 CLIC1 AP1B1 GAA CYBB WAPL LEPROTL1 CIMAP1B ITSN2 ACOT9 NFKBIE C1QB CARD16 FERMT3 VSIR OGFR MX1 HSPH1 TPMT ERP29 ACTB IRF2 MAP3K2 SLC8A1 ADGRE2 PLAUR TMSB4X NCF4 NCF1 PSMB8 LILRB1 ADAM8 TCERG1 FLII MAPK1IP1L PNP NFKBID KCNMB1 VPS29 PRKCB ROCK1 MTMR14 NECAP2 RB1 MGAT4A SNX2 NUDT3 IER5 STX12 STT3B CNDP2 PRCP FYRD1 CD40 SMG1 OXA1L PSMB10 IDS PSMD13 SDF2L1 C3 CD68 CUX1 SNX5 GUSB GRN MAPRE1 ANXA5 CD86 PCGF5 SLC1A3 BIRC3 LYSMD2 SPAG7 SARAF NFKBIA POMP VASH1 SCPEP1 TNFAIP3 GNG5 BLOC1S6 CAMK2D PPP1R18 CXCL10 GABARAP ARL4A ADISSP TRABD CSF2RA HNRNPD ADGRE5 NEK6 ASAP1 WAS NAP1L1 UBXN1 CDC42SE2 TMPO HNRNPM CD48 CCNL1 KIAA0930 TNFAIP2 CD302 ZMIZ1 KYNU ATP2A2 SEPTIN7 LY6E DRAP1 HLA-DQA2 RIN3 CMTM7 S100A4 SSR1 EIF4G2 SH3BP1 GK ENTPD1 BMP2K GDI2 PRR13 SEMA4A TAP1 PSAP SAMD9 DOK2 AP1S2 ACTR3 HPS5 BACH1 CORO1B CORO1A TAPBP CALCOCO2 CAPG NMT1 IFI35 ITM2B SERPINF1 PSMD7 XRCC6 RHOA WDR1 DYNC1LI1 CELF2 DNAJA2 PPP1R12A EVI2A SGK3 DPH3 EIF4E2 COPS3 ARL6IP5 SLC31A2 LGALS9 CTSZ NDRG2 ZEB2 EHBP1L1 ISG20 NQO2 TANK CD93 CEBPB CYBC1 TGFBR1 TNKS2 SLAMF8 PARP14 NRIP1 MNDA MCUB LAIR1 VOPP1 CD84 ELL2 WSB1 BAX IFI6 CSRNP1 GRB2 EPSTI1 ANP32A SPCS3 ZNF267 SMCHD1 WNK1 ID2 RNASEH2B TRIP12 AXL C1orf54 C6orf62 GNAI2 UBC SCAMP2 HIGD2A NEMF SPN OSBPL8 LTA4H COX7B MRPL23 MYO9B OAS1 ERO1A GTF2B KLF4 RGS1 CALM1 PGLS RAB8A DAB2 PPT1 PHF3 DAPP1 PSME3IP1 ALOX5AP DDX5 CHMP1B LILRB4 MT-CO1 XPO1 SEPTIN6 SLC15A3 PAG1 SPATS2L SFT2D2 SCIMP CYTIP FABP5 SRGAP2 C1orf162 VAMP5 STAT1 ACAA1 MAP2K3 SOD2 CNPY3 ADAM28 ZFP36L2 M6PR PTAFR TSPAN14 SRA1 TMEM109 GALM VASP BIRC6 GBP1 G3BP2 UBE2F OLR1 FOSB GRK2 CMIP HNRNPH1 CREM NAGA ZNF106 FIBP CCND3 JUND ITGAM SLC43A2 KPNB1 MAT2A MAFB SERPINA1 RUNX3 ARLN PABPC4 SOCS1 C3AR1 PARVB CLEC2B EHD4 TACC1 CEBPD NR3C1 NUDT1 IKZF1 OTULINL CYRIB PACSIN2 RIOK3 CAMK1 HPRT1 G0S2 MYO1F UVRAG CYRIA IFITM2 TMX1 SYNGR2 ZFAND5 SAMHD1 IL4I1 EMP3 CTSS CD300A CYB5R4 IRAK3 RILPL2 PAK1 FBXW5 RASSF4 CAP1 SLA STX4 GSDMD CD52 ARPC1B FCGR1A VPS35 PTPRC RAP1B IL7R ERCC1 APBB1IP XRN2 CD81 PPP2R3C NUP214 DCK ARPC5 HLA-C ILK TET2 ATP6V1A EDEM1 VPS13C IFITM3 MAT2B DTX3L BTK USP15 ALDH2 LPGAT1 DDX24 FTL LPXN CTSB LAPTM5 HPS1 CLEC7A NUFIP2 PPP1R15B PTPN2 FAM107B FOXN2 IFI30 NAGK DNMT1 IFI27L2 GRINA QKI CCL3L1 DNM2 ST8SIA4 OAS2 UBAC1 STK4 PSMB6 JOSD1 TAGAP PSMD1 GLA OGFRL1 VRK2 HLA-DPB1 CLEC4A TRIM22 IL1RN C1QA HADHB HADHA ARRDC3 UBE2D1 DNAJA1 PRMT2 SGK1 RASGEF1B NAIP LITAF FGL2 UBL3 SLC43A3 PTBP3 ETF1 SNX10 PLEK NFKB1 PHACTR2 CASP4 ETV6 CASP1 CTSA MAX FYB1 HCLS1 SIL1 SAT1 IL1B NSD1 BAZ1A NAPA TAF10 PRMT9 PTGES2 IQGAP1 AHR CMTM6 PYCARD PLEC LY96 MAP3K8 PIK3AP1 HLA-DMA CCAR1 CORO1C RPS6KA1 TYROBP FPR1 GLIPR1 SERPING1 ATP6V1B2 USP9X MAPK1 CD55 RAP2B CFLAR TPM3 FAR1 LAP3 CXCL9 CD4 HSPA8 PLBD1 ARHGDIB SNX17 DCP2 ATP6V0B SNX6 ITPR2 DNAJC15 TMEM107 CTSH ENO1 SDHD NCF2 MPP1 FCER1G DBNL FKBP5 CAPNS1 CKLF TMED5 MAPKAPK3 SRGN DEGS1 NUCB1 ADA2 ARID5A ANXA11 WASHC4 SH3BGRL ANKRD11 CHMP4A SWAP70 PLXDC2 ABCE1 UNC93B1 SLC25A11 CXCL16 YWHAH IRF1 SAT2 POLR3GL TUBGCP2 LY86 IL13RA1 RGS2 PTPN12 TFRC ATP13A3 PLAC8 SRRM1 CCND2 ATP2B1 RNF149 COMMD8 SIRAL2 LCP2 CMTM3 HLA-E RCC2 CYTH4 LIMD2 UCP2 FAM89B CAT ZNF331 BLOC1S1 HLA-DQB2 MT-ND5 ACTR2 EIF2AK2 CD58 PECAM1 FGD2 SFPQ DIAPH1 MSL3 REL SMCO4 CCDC88A ALOX5 GSTP1 HLA-DQB1 TIMP1 FCGRT HLA-F MTHFD2 CYTH1 FNDC3B FNIP2 CD1C RNF130 POLR2E VMA21 APOC1 GIMAP4 ATM FCGR2A CDC42SE1 TMC6 MEF2A WDR82 MYCBP2 RAPGEF1 MARCKS MIDN ADCY7 VAMP3 TRA2B ARF3 RNH1 DNM1L RNF144B MSR1 AKAP13 CUL1 TBXAS1 GBP4 SETX GNPTAB LTB HNMT OS9 CCL4 CHCHD10 ST14 LSP1 LACTB DUSP2 ABHD12 MTPN PPHLN1 TCIRG1 NUMB CNN2 THBD COPB1 LIMS1 GLIPR2 TLN1 CEP350 ACER3 SHTN1 SSB SNX3 RASSF2 A2M PLEKHB2 ENG USP3 SOAT1 MGST2 GLB1 MFSD12 SEMA4D RNF13 CHORDC1 RGS10 CD83 POU2F2 SYK ATP6V0D1 HLA-DRA GAPT IRF8 CALHM6 TALDO1 CD1E DICER1 IGSF6 PLK3 GPBP1 DHRS7 TKT SERPINB6 SLC16A3 CALM3 RAC1 CSF3R BCLAF1 ZFP36 ATF3 YPEL5 TLR2 UBAC2 GCA CPM SMAP2 P2RY13 LILRB2 SLC2A3 MXD1 MX2 TAOK3 MVP GPR183 PMAIP1 KLF6 COXFA4L3 AP3D1 AOAH ANKRD28 FRMD4B GNB4 PAK2 EML4 MEF2C CPVL TREM2 SNX8 STX8 S100A9 CDV3 HLA-DMB GLRX BCKDK BRI3 IFIT3 SPNS1 ATF5 FKBP15 HEXA WIPF1 HSD17B12 ADPGK EMILIN2 CCL3 FCGR2B RTF2 GRSF1 TNF TCF4 IFNGR1 FNTA CRTAP TGFB1 IFIH1 AKR1A1 PPP4R3A CRYBG1 TNFRSF14 DEF6 PKM ARRB2 GNAQ CYLD GNS BNIP2 VIM PFDN5 SH3KBP1 FAM133B CDC42 XRN1 CLEC5A PCBP1 SNX20 SERPINB9 CREBRF SDCCAG8 BLVRA ACSL4 GNAI3 CIITA CANX SH3GLB1 SPAG9 ACAP1 BEX4 HIF1A DECR1 PIAS1 FMNL1 HSP90B1 FLNA IRF7 ANKRD12 APOL6 MIF4GD SAMD9L TOP1 TCOF1 CHD9 FOS RECQL SH2B3 IFI16 HACD4 IL2RG C1QC CMC2 ADAM17 DYNC1H1 DUSP3 PLIN3 RELB CCR1 ICAM1 SLC7A7 ITGAX NCOA4 NUBP1 PFKL PJA2 MOB1A GYG1 CD14 GSTO1 IMMT FKBP1A BASP1 CREG1 PLEKHA2 ADAP2 EIF3M SELPLG PPP1R15A HK1 METRNL DRAM2 KDM6B CD47 COMMD9 ANKRD22 PSTPIP2 ZNF385A PFN1 NABP1 KDM5A PGAM1 CTSC AIDA RGS19 UBE2E1 HSPA5 FOXN3 PFKFB3 NPC2 ZYX TES BID PLXNB2 RNF145 TRIM38 MAP2K1 SPI1 ECHDC1 UQCRC1 TNIP1 BOD1L1 FBXO7 RAB32 NOPCHAP1 CAPZB HEXB GSN PTPRE TSC22D3 HERPUD1 RAB8B RHOQ LGALS2 PKIB FUCA2 SVBP FBP1 GLUL RBPJ PREX1 TPP1 HOOK3 DPYD HNRNPUL1 MBP CTSD NR4A3 NIBAN1 MYL12A ESD KPNA4 DPP7 PPP1R10 PAFAH1B1 PGK1 POLR2A VAMP8 PTGER4 CAMK1D RGCC SLC66A3 STX7 BTG1 PICALM HLA-DOA THEMIS2 PEA15 NCOR2 TNFSF13B PGD SDCBP RSRP1 CREBL2 SP110 UBE2Z CSTA LILRB3 WAC MBD2 RAB5A ARPC2 CCDC107 CHD2 CYFIP1 TUBA1A NFE2L2 IDH3G EFHD2 HLA-DPA1 MARCHF1 HAPSTR1 HSP90AA1 IL6R MACROH2A1 ME2 DOCK8 WARS1 ZC3HAV1 LGALS1 RAC2 NR4A2 ARL5A MYO1G HCK PLXNC1 JAML ELMO1 NDUFS7 NCOA3 CTDNEP1 ETS2 LIPA ARF6 SP100 CBFB TPT1 RNASET2 GIT2 JARID2 STXBP2 PDXK JAK1 STK17A NAMPT LYZ LPCAT2 DUSP1 TUBA1B NFKBIZ DUSP6 ALCAM CCNDBP1 DDOST SCAF11 DAZAP2 HLA-DQA1 GPR65 XAF1 VEGFA SHKBP1 DOCK10 STX11 AKR1B1 ARHGAP18 PTEN TMEM176B ITGB2 ZNFX1 FOSL2 ATP6AP2 SH3BP2 CIAO2A CBR1 MAP7D1 ARHGDIA PER1 TGFBI SLC11A1 FGR HLA-A RNASE6 PTK2B DNTTIP2 ACAP2 RBM25 PSMG2 ATP6V0E1 MBNL1 APPL1 UBE2D3 FXYD5 HLA-DRB5 EIF3A AIF1 PHACTR1 RHOG RASSF5 LSM10 PTPN1 MS4A6A ERICH1 PSMA1 CD37 NDUFA12 TNFRSF1B NSA2 RALA FPR3 PSME2 PPIF FN1 CAPZA2 TRADD MYOF SERPINB1 NUB1 NLRP3 MT-ND3 SKIL MCL1 NCKAP1L ARHGAP45 CSK MIS18BP1 HBEGF MSN DPYSL2 PPP1CB ARHGAP30 CD53 OSTF1 GNB1 PNRC1 ELOVL1 S100A10 LST1 PPP2R5C PRNP YIF1B MGAT1 LRRFIP1 ATP6AP1 YME1L1 SIRPA TGFBR2 SUPT4H1 PTPN6 ARPC4 KCTD12 CCL4L2 CCDC50 ELF1 GPSM3 TFEC USF2 GSTK1 CLK1 SPEN BIRC2 CST7 ATP1B3 UBE2L6 UTP18 ANP32E CD163 AREG LNPEP NAAA PLD4 ATP5F1E MAFF SAMSN1 MAP3K11 HSD17B11 NUDT16 PSMB9 SLC20A1 DDX3X ANPEP COTL1 PDLIM7 SORL1 TCF25 PRPF40A SKAP2 INPP5D ISG15 RPS6KA3 DNAJB14 LMO2 LAT2 OAZ1 TNFSF10 DOCK2 DENND1B IVNS1ABP TSPO DUSP5 UBE2E2 TGOLN2 HAVCR2 GPR137B HLA-B CAPZA1 TRAPPC1 SPP1 ABL2 LYN RTCB SNAP23 ZNF207 SNW1 HLA-DRB1 FUOM PPA1 PRPF38B ABI3 MS4A4A BLOC1S2 RAP1A RANBP2 RAB21 SF3B1 ARID1A GM2A LCP1 CXCR4 SMC1A MYD88 TNFAIP8 ACSL1 CD44 HNRNPU PRDM1 CDKN1A IL18 GNA13 CALR RAB5C EVI2B RSU1 LMNB1 CAB39 STAT2 SQOR RCSD1 IFNGR2 GPCPD1 LSM6 SPPL2A TMSB10 MS4A7 ATP6V1F B3GNT5 CFL1 CD74 IL17RA INSIG1 PDE4B PSMF1 UNC119 FNBP1 LAMTOR1 DSE ERAP2 ITGA4 ANKRD44 KLF10 IL10RA PILRA ARHGAP4 SPTLC2 GABARAPL1 PLSCR1 STK17B RNF213 SMARCA5 CCNH ZFYVE16 TXNIP UBA52 NUP62 IFI44L PNPLA8 RGS18 CD33 SCNM1 B2M PTPN18 ARL4C SEC14L1 CSF1R S100A11 SEC11A PRELID1 EIF5A CTNNBL1 CEP170 MLX GLS TYMP PLEKHO1 BAZ2B TWF2 DNAJC7 CYBA CD69 HCST ARFGAP3 LPAR6 PLIN2 SUSD6 NIPBL PSMA4 SOCS3 CHD1 PITPNA STK38L FBXL5 MPEG1 RAB31 ARID4A LARP7 GPRIN3 ATG3 BCL2A1 TASL AKIRIN2
